Paper: PMC11742642
Gene lists read by software from the paper's tables and supplementary files (Rummagene). Names were converted to human gene symbols, whatever the organism studied; row order is not kept.

Column: FSN3-13-e4764-s001.docx-3-Genes
Genes (7): HCAR2, TJP1, IL10, FFAR3, FFAR2, TLR4, IL6
